Paper: PMC10612044
Source: Rummagene, which extracts columns of genes from supplementary tables. Genes are given as human symbols even where the study used another organism, and not in the table's order.

Column: viruses-15-02036.nxml--Unnamed_0
Caption: for normal in over 50% of the subjects at the time of enrollment (see **Table 4**)  Cytokine levels in the anakinra and placebo groups at Day 0 and Day 10. Mean with standard error of the mean reported, unless otherwise specifiedCytokinesCD163sCD25IL-12IFN-γIL-4IL-5IL-10IL-13IL-1βIL-6IL-8TNFIL-2IL-17IL-18CXCL9
Genes (10): IL13 IL4 TNF IL10 IL6 IL18 IL17A IL2 CXCL9 IL5
